Paper: PMC2711048
Gene lists read by software from the paper's tables and supplementary files (Rummagene). Names were converted to human gene symbols, whatever the organism studied; row order is not kept.

Column: 1741-7007-7-35-S8.xls-smeenk_et_al-Unnamed_1
Caption: < 0.01 in our p73 (-HU) and p73 (+HU) experiments, respectively (see Additional file **8**)  Additional file 8Table S6. Table S6 is a comparison between the p53 and p73 binding sites identified in our study with previous chromatin immunoprecipitation-based studies  Click here for file
Genes (51): ABCA12, ACBD5, ACTA2, ADRB2, AEN, ALLC, ASCC3, ASPA, AXL, BAX, BTG2, CCDC30, CCP110, CHMP3, DCP1B, DDB2, DHRS3, EDA2R, FBXO22, FDXR, FRMD6, GADD45A, GRHL3, HNRNPUL1, HSPA4L, IGFL2, INPP5B, LUC7L2, MDM2, NSF, NUCKS1, POLH, PPM1D, RAD51C, REV3L, RNASE7, RPS19, RPS27L, S100A2, SARS1, SCN2A, SNX5, SUSD6, SYT8, TBK1, TET2, TIGAR, TIMM21, TNFRSF10B, TP53INP1, TRIM22
